Paper: PMC4140220
Gene lists read by software from the paper's tables and supplementary files (Rummagene). Names were converted to human gene symbols, whatever the organism studied; row order is not kept.

Column: v1.xml-Table_2-Gene; v1.xml-Table_3-Gene
Genes (8): GFI1, TTC7B, RUNX1, CNTNAP2, AHRR, MYO1G, CYP1A1, EXT1
